Source: Rummagene, which extracts columns of genes from supplementary tables. Genes are given as human symbols even where the study used another organism, and not in the table's order.

Genes (819): ABHD12, ABHD17B, ABHD5, ABL1, ABL2, ACE2, ACKR2, ACMSD, ACTB, ACTL6A, ACTR3C, ACVR1, ACVR2A, ADCY9, ADH1A, ADORA2A, ADRA2B, ADRA2C, ADRB2, AGAP3, AGGF1, AGO4, AGT, AHSG, AIM2, AKAP13, AKR1C2, ALAD, ALDH4A1, ALDOA, ALS2CL, ANKLE2, ANKRD17, ANO4, ANXA2, AOC3, AP3B1, APOA5, APOBEC3D, APOF, APPL2, AR, ARAF, AREG, ARHGAP28, ARHGDIG, ARHGEF18, ARHGEF25, ARID1A, ARMC6, ASAH2B, ASS1, ATG16L1, ATP1A1, ATP2B4, ATP5F1D, ATP5MGL, ATP6V0A4, ATP6V0D1, ATRX, AUP1, AURKB, AXIN1, B3GAT1, B4GALT1, BABAM2, BAD, BAG1, BAG6, BARD1, BAX, BCAN, BCDIN3D, BCL2L12, BCL6, BDKRB2, BEND3, BIRC5, BLOC1S2, BMAL1, BMP4, BMP5, BMP7, BMPR1A, BMX, BOLL, BST2, BTK, C21orf91, C3, C6orf89, C8G, CACNB2, CACNG5, CACYBP, CALM2, CALM3, CAPRIN1, CAPZB, CARD18, CARMIL1, CASC3, CASP9, CASQ1, CASTOR1, CAV1, CBFB, CCL13, CCL19, CCL24, CCL3, CCL3L3, CCNB1, CCR2, CD1C, CD300A, CD36, CDC25B, CDC25C, CDH23, CELSR1, CELSR3, CEP192, CEP250, CHD7, CHEK1, CHMP2A, CHMP4C, CHP2, CHRDL1, CIDEA, CKLF, CLCN3, CLDN19, CLPSL2, CMA1, CNN2, CNOT6L, CNOT8, COL13A1, COL1A2, COL3A1, COL4A3, COMMD1, COX11, CPA2, CPSF3, CRHBP, CRK, CRKL, CRTAM, CRY2, CSF3, CSN2, CST6, CTBP1, CTDP1, CTF1, CTNNB1, CTPS1, CTR9, CTSB, CTSO, CUL7, CUX1, CX3CR1, CXCL11, CXCL12, CXCL17, CXCL8, CYFIP2, CYLC2, CYLD, CYP2E1, CYP2J2, DAB1, DAG1, DCTN1, DDX5, DEFA4, DGKA, DGUOK, DHX33, DHX36, DISP3, DKK1, DKKL1, DLX6, DMRT1, DNAJC10, DNASE1L1, DNMT3A, DOCK7, DOK4, DRAXIN, DRD4, DSCAM, DSG1, DTNBP1, DUOXA1, DUSP1, DUSP2, DYNC1LI1, DYNLL1, DYRK1A, E2F1, E2F2, E4F1, ECT2, EEF2, EEF2K, EGF, EGFR, EGR3, EIF4G1, EMP2, ENPP2, EP300, EPGN, EPHA4, EPHA5, EPHB1, EPHB4, EPO, ERBB4, ESPL1, EYA3, F2, FAAH2, FAM9B, FBH1, FBLIM1, FBLN1, FBN1, FBXL16, FBXO4, FBXW7, FCN1, FGF1, FGF10, FGF7, FGF8, FGFR1, FKBP1A, FKBP6, FLRT3, FMR1, FN1, FOLR2, FOS, FOXE3, FOXH1, FSHR, FXYD1, FXYD2, FZD7, FZD9, GALR1, GAS6, GATA1, GATA2, GATA3, GATA4, GBA1, GBP1, GCG, GCK, GCLM, GDI1, GEM, GGA1, GHRL, GIP, GJB5, GLI2, GLUD2, GNA11, GNAQ, GP1BA, GPER1, GPLD1, GPR17, GPR37, GPS1, GPS2, GRIA1, GRIK5, GRK1, GRSF1, GSK3A, GSK3B, GSTM2, GTF2H2, GTSE1, H1-5, H2BC15, H3C12, H4C11, H4C15, H4C5, HAVCR2, HCFC1, HFE, HGF, HLA-A, HLA-F, HMGCR, HNF1A, HOMER1, HORMAD2, HOXA1, HOXA7, HOXB5, HOXC10, HPCA, HPN, HPX, HRC, HSD17B4, HSFY2, HSPA1B, HTR2B, HTT, IDH1, IFI16, IFNA10, IFNA2, IFT20, IFT52, IGF2BP2, IGFBP5, IGSF9, IGSF9B, IL10, IL12B, IL24, IL27, IL27RA, IL38, IL4R, IL5, IL6, IL7R, INPP5D, INPP5K, IRAK4, IRF2BP2, IRX2, ISG20, ITCH, ITGB1, ITGB1BP1, ITGB3, ITPR2, JADE1, JAK2, JMJD6, JSRP1, KANK1, KAT6A, KCNC1, KCNE5, KCNK3, KCNMA1, KCNMB1, KCNQ4, KDF1, KIF25, KIF4B, KIT, KLF15, KNL1, KPNA4, KREMEN1, KRT1, KRT12, KRT27, LAMC1, LAMP2, LAMTOR1, LAT2, LBR, LCE3B, LCN2, LGALS1, LGALS3, LGI1, LHX2, LIF, LIMA1, LIMK2, LIMS1, LMF1, LPAR3, LPCAT2, LRP1, LRP11, LRRC55, LRRN1, LRRTM2, LRRTM3, LTBP2, LY96, MAP2K1, MAP2K4, MAP2K5, MAP2K6, MAP3K3, MAP3K5, MAP3K7, MAPK10, MAPK15, MAPK3, MAPK8IP1, MAPK8IP2, MAPK8IP3, MAPKAPK3, MAPKBP1, MCM10, MCOLN2, MCTP1, MED25, MEF2C, MEOX2, METTL1, MFF, MFN1, MFNG, MGST2, MIDN, MIOS, MMP2, MOV10L1, MPO, MRAS, MRPL33, MRPS9, MSN, MSR1, MST1, MSTN, MSX2, MTHFD2L, MTOR, MYO16, MYO5A, MYOC, NAA10, NAA80, NAF1, NASP, NAT10, NCBP1, NCBP3, NCOA1, NCR3, NDST2, NDUFV2, NETO1, NEURL1, NFATC4, NFE2L2, NFKBID, NFKBIE, NGF, NIBAN1, NKAIN3, NKX6-1, NLGN2, NLGN3, NLRP6, NMI, NNT, NOX4, NOXO1, NPC1, NPPA, NR0B1, NR1D2, NR2F2, NRK, NSMCE1, NT5C2, NTRK3, NUDT16, NUP133, NUP37, NUP62, NUP85, OBSCN, OBSL1, ONECUT1, OPRK1, OR10J5, OR11H7, OR12D2, OR1J4, OR2F1, OR56A1, OSBPL3, OTOR, OTUB1, P2RX7, P2RY1, P2RY8, P3H1, PACSIN3, PAH, PAK2, PALS1, PAM, PATL1, PATL2, PAX2, PAX5, PAX8, PCBP2, PCDH15, PCDHGA3, PCDHGB4, PCID2, PCSK1, PDE3B, PDGFRA, PDP2, PDZK1, PELI2, PFKFB2, PFN4, PGAP1, PGM3, PHF24, PHF8, PICALM, PICK1, PKD1, PKLR, PLA2G2F, PLA2G4F, PLCB1, PLCD4, PLEK, PLEKHG2, PLK3, PML, POU4F1, PPARA, PPFIA2, PPHLN1, PPP1CA, PPP1R15A, PPP1R16A, PPP1R1A, PRDM9, PRDX5, PREPL, PRKAB1, PRKACA, PRKAR1B, PRKCD, PRKCH, PRKG1, PRKRA, PRPS1L1, PSEN2, PSIP1, PSMA1, PSMA6, PSMB10, PSMB6, PSMC3, PSMC5, PSMD11, PSMD2, PSMD5, PSMD7, PSMD8, PSME3IP1, PTAFR, PTBP3, PTEN, PTGFR, PTK2B, PTPN1, PTPN2, PXN, PYCARD, QRSL1, QTRT1, RAB3GAP1, RAB43, RAB4A, RAB7B, RAET1E, RANBP2, RBM26, RELN, REST, RFK, RFTN1, RFWD3, RFX4, RGL2, RGN, RGS2, RHBDF2, RHOA, RHOC, RIGI, RIMS1, RIMS2, RIPK1, RLBP1, RLN1, ROBO1, ROR1, ROR2, RORC, RPE65, RPL11, RPS12, RPS27, RPS27A, RPS27L, RPS28, RPS6KA5, RRAD, RRBP1, RSPO3, RSU1, RUNX1, RYK, S1PR1, SACM1L, SAFB, SAFB2, SAMHD1, SART1, SASH3, SBNO2, SCD, SCIN, SCLY, SCN3A, SCP2D1, SEC13, SELENOK, SEMA3F, SEMA4A, SEMA5A, SEMA6A, SERPINA4, SERPINE2, SET, SETD2, SETD3, SFPQ, SFRP1, SFRP2, SHANK1, SHANK2, SHLD2, SHROOM2, SIAH2, SIDT2, SIRT1, SIRT2, SKIC8, SLC12A8, SLC13A1, SLC13A3, SLC15A4, SLC17A5, SLC25A27, SLC25A38, SLC25A6, SLC26A3, SLC32A1, SLC37A2, SLC38A7, SLC39A12, SLC45A2, SLC4A4, SLC9A8, SLC9B2, SLF1, SLITRK6, SMAD3, SMC1A, SMNDC1, SMO, SMPD1, SMPD3, SMURF2, SNAI2, SNAP47, SNX10, SOCS3, SOX11, SOX4, SOX5, SOX7, SOX9, SP1, SPACA3, SPAG9, SPART, SRC, SREBF1, SRGAP2, SRSF3, SSX2IP, STAP2, STATH, STIM1, STK11, STK38, STOX1, STX16, STYXL1, SUCLG2, SULT1A1, SYK, SYT11, SYT12, SYT2, TAF1, TAF2, TAP1, TARBP2, TARM1, TBC1D10C, TCTN1, TDRD6, TENT4A, TEX14, TFE3, TFR2, TFRC, TGFB1, TGFBR1, TGFBR2, TH, TIPARP, TIRAP, TLR4, TMEM150C, TMEM231, TMEM79, TMIE, TMIGD2, TMPRSS4, TNC, TNF, TNFAIP3, TNFRSF4, TNFSF11, TNRC6C, TOM1L2, TOMM40L, TOR1B, TPM1, TRA2A, TRA2B, TRIM25, TRIM32, TRIM39, TRIM46, TRIM6, TRIM8, TRPM4, TRPV4, TSLIG3A, TSPAN12, TSPO, TSPYL2, TSPYL5, TSSK2, TTC7A, TUBG1, TWSG1, U2SURP, UBA52, UBC, UBQLN1, UBR1, UBXN2B, UFD1, ULK2, UMPS, UNC13A, UPF1, UQCRC1, UQCRH, USP17L2, USP25, VAMP7, VANGL2, VCX, VDR, VEGFA, VILL, VLDLR, VPS35, VPS4B, WAS, WDPCP, WIPI2, WNK2, WNT3, XCR1, XK, XPC, YTHDF2, ZBTB40, ZC3H12A, ZDHHC19, ZDHHC21, ZNF675
Column: bt-30-1-98-supple2.xlsx-GO_BP-Unnamed_158

Genes (793): ABCB1, ABCC8, ABHD17C, ABL1, ABL2, ABT1, ABTB2, ACAT2, ACKR1, ADGRB2, ADGRG3, ADH5, ADORA2B, ADSS1, AGRN, AGT, AICDA, AIF1, AJUBA, AKR1C3, AKR1D1, ALDOC, ALOX12, ALOX15, AMOT, AMT, ANGPT1, ANK2, ANKRD13C, ANO1, ANXA1, AOC1, APBA2, APLN, APPL1, APPL2, APRT, AQP1, ARF1, ARHGAP33, ARHGAP35, ARHGEF5, ARSB, ASCL1, ASIC1, ASIC3, ASNS, ASPA, ASXL1, ATG13, ATP1A2, ATP2A1, ATP2B1, ATP5F1E, ATP6V1G1, AURKA, AVPR1A, AWAT1, AZIN1, BAG5, BAX, BBS5, BCAS2, BCAS3, BCR, BDNF, BGLAP, BID, BIN1, BIN2, BLM, BLOC1S3, BMP15, BMP5, BMP6, BMP7, BOK, BRCA1, BRD4, BRSK2, BTG4, BTK, BTRC, C15orf62, C9, CACNG4, CALM1, CALM3, CAMK2A, CAMK2D, CAMP, CAPN1, CASP4, CASQ1, CASQ2, CAV1, CBR3, CBS, CCL14, CCL20, CCL4, CCR1, CD1D, CD2, CD4, CD40, CD74, CDC25C, CDC42EP4, CDCA8, CDH23, CDH26, CDKL1, CDY1B, CENPK, CFAP53, CHMP1A, CHMP4C, CHST1, CHUK, CLASP1, CLCN4, CLIC4, CLTRN, CMTM3, CNBP, CNN1, CNN3, CNR1, CNTF, CNTRL, COL15A1, COL4A1, COMP, COPG2, COX15, COX18, CPEB1, CPEB3, CPEB4, CPNE6, CPNE7, CRHR1, CRK, CRKL, CRMP1, CRY1, CSTA, CTAGE6, CTDP1, CTF1, CTH, CTNND2, CTSB, CTSG, CTSH, CTSS, CTSZ, CTTN, CUL3, CWH43, CX3CR1, CXCL5, CXCL9, CXCR3, CYFIP1, CYP1A1, CYP26B1, CYP27B1, DAB2, DAB2IP, DAG1, DAZ4, DCD, DCHS1, DCPS, DDAH1, DDB1, DDIT4, DDOST, DDRGK1, DDX20, DEFA1, DEFA5, DEPTOR, DGKB, DGKQ, DHFR, DHX33, DHX58, DKC1, DKK3, DMP1, DMRT3, DNM3, DNMT3B, DNMT3L, DOK1, DR1, DRD1, DSCAML1, DSG2, DSP, DUSP2, DUSP3, DYDC2, DYNC1H1, DYNC1LI1, E2F2, E2F4, E2F7, EARS2, ECM1, EDN1, EEF1AKMT2, EEF1B2, EFNA2, EFNB2, EGFR, EGR3, EHD3, EIF4G1, EME1, ENAH, ENPP3, EOMES, EPHA7, EPHB2, ERAL1, ERBB2, ERCC1, EREG, ESRRB, EXD1, F2RL1, FAM107A, FAM9C, FANCA, FAP, FAR2, FARP2, FAT1, FBXW7, FBXW8, FCGR2B, FCRL3, FECH, FEN1, FGF12, FGF2, FGF8, FGF9, FGFR2, FGR, FIS1, FKBP14, FKBP1B, FKBP8, FLT1, FNTA, FOXA2, FOXD1, FOXE3, FOXJ1, FUT7, FYN, FZD5, FZD9, G6PC2, GAL, GATA2, GATA6, GBP1, GBP2, GBP3, GCNT2, GDNF, GID8, GIGYF2, GK, GLI3, GLMN, GLRA1, GLS2, GNAQ, GNAT2, GNB4, GNL3L, GNPAT, GP1BB, GPAM, GPC2, GPR18, GPS1, GPS2, GPX1, GRHL2, GRIA2, GRIN1, GRM5, GSK3B, GSR, GSTM3, GTF3C4, GUCA1A, H2BC14, H3C10, H4C13, H4C3, HAVCR2, HBA2, HBEGF, HCFC1, HCK, HDAC8, HEBP2, HGS, HIF1A, HINFP, HLA-B, HLA-G, HLX, HNF1B, HNRNPK, HOXA2, HOXA9, HOXB6, HOXC11, HRG, HSBP1, HSFY1, HSP90AA1, HSPA1A, HSPA2, HSPB8, HSPD1, HTT, HYAL1, IBTK, IDI1, IFNA13, IFNAR2, IFNB1, IFT140, IFT52, IGF1, IGF2, IGFBP5, IL10, IL12RB1, IL18RAP, IL20RB, IL5, IL6, IMP3, ING2, INHA, INTU, IQGAP3, IRF8, ITGB1BP1, ITGB2, ITGB3, ITK, ITM2C, ITPR3, ITSN1, IZUMO1R, JADE1, JUN, KCNC2, KCNE4, KCNG2, KCNJ2, KCNK4, KCNMA1, KCNN4, KCNQ1, KCTD11, KCTD8, KDF1, KDM1A, KDM1B, KDM6B, KHDRBS1, KIF1A, KIF25, KIR3DL2, KITLG, KLF10, KLRK1, KRT13, KRT20, L3MBTL3, LAGE3, LAT, LCAT, LCE3C, LDLRAP1, LGALS1, LGALS9, LHX2, LHX3, LINGO2, LPAR1, LRG1, LRP6, LRRK2, LRRTM2, LUC7L3, LYN, MACF1, MACROH2A1, MACROH2A2, MAD1L1, MAEL, MAG, MAL, MAP2K2, MAP2K7, MAP3K7, MAPK7, MAPKBP1, MARK2, MARVELD3, MBD5, MECR, MED12, MED12L, MEI1, MEOX2, MESP1, MFF, MGAT1, MGMT, MGST3, MIF, MLXIPL, MMS19, MNDA, MPPE1, MPV17, MRGPRX2, MROH2B, MRPS6, MRTO4, MSH6, MT3, MTHFD1L, MTMR9, MTOR, MTRF1, MUCL1, MVD, MXI1, MYB, MYC, MYMK, MYOM2, NBN, NCK1, NCK2, NCOA7, NCOR1, NDUFV3, NEDD4L, NEUROD1, NFKB1, NKD1, NKX3-1, NLRC3, NLRP10, NMB, NMNAT1, NMT1, NOG, NOS1AP, NOS3, NOTCH1, NPHP4, NPTN, NPY5R, NQO2, NR0B2, NRG1, NRP2, NSMCE2, NUP133, NXT2, NYX, OMG, OPA1, OPRK1, OR11H4, OR12D1, OR2AJ1, OR2B6, OR2M4, OSR1, OTOS, P2RX7, P2RY6, PALM, PARK7, PAX4, PAX7, PBLD, PCBD1, PCDHGA2, PCSK5, PCSK9, PDE1A, PDGFRB, PDILT, PELI1, PFKM, PHACTR1, PHB2, PI3, PIDD1, PIGX, PIK3C3, PIK3CG, PIP4K2B, PIP4P1, PKD1, PKD2, PKM, PLA2G6, PLCE1, PLEKHA1, PLK1, PLPP3, PMM1, POU1F1, POU4F2, POU5F1, PPFIA3, PPP1R11, PPP1R2, PPP1R3B, PPP1R3G, PPP1R9A, PPP2R3C, PPT1, PPWD1, PREX1, PRF1, PRIM1, PRKAB2, PRKAG3, PRKAR2A, PRKCD, PRKCI, PRKN, PROX1, PSEN1, PSMB11, PSMB7, PSMC1, PSMC2, PSMC4, PSMC6, PSMD12, PSMD3, PSMD7, PSMD8, PSMD9, PSMF1, PSPC1, PTCH1, PTEN, PTGS2, PTN, PTPMT1, PTPN11, PTPN2, PYDC2, RAB11FIP3, RAB1A, RAB21, RAB23, RAB5A, RAC1, RASD2, RC3H2, RCVRN, RDH10, RDH14, REC8, REST, RFLNB, RGN, RGPD5, RGS4, RHNO1, RHOA, RHOBTB2, RHOBTB3, RHOH, RIF1, RIMS1, RIMS2, RIMS3, RIPK3, RIT2, RLN2, RNASEH1, RNF215, RNF4, RNLS, ROCK1, ROR2, ROS1, RPL10A, RPS13, RPS28, RPS29, RPS3, RPS6KA4, RPS6KB1, RPSA, RTN4, RTN4R, RTP1, RUNX3, RUVBL1, RYBP, RYR2, S100A10, SAMD8, SCAP, SCN4A, SDC2, SDCBP, SEC23IP, SEC61A1, SEMA3B, SEMA3G, SEMA6D, SEMA7A, SENP1, SERPINB5, SETD3, SETD7, SFRP1, SFRP2, SFRP4, SH3YL1, SHANK3, SHH, SHPK, SIK3, SIN3A, SIRPA, SIRT1, SLAMF8, SLC15A2, SLC16A1, SLC24A2, SLC25A14, SLC28A3, SLC36A1, SLC38A6, SLC38A9, SLC39A3, SLC40A1, SLC6A4, SLC7A11, SMOC2, SMPD4, SMURF1, SNAI1, SNAI2, SNX12, SOCS1, SOD1, SOX9, SP1, SPAST, SPATA18, SPCS3, SPIDR, SPO11, SPOCK3, SPTA1, SPTLC2, SQLE, SRC, SRD5A1, SRF, SRGAP2, SRSF4, SSNA1, ST14, STAR, STAT1, STK24, STMN1, STX11, SUCLG1, SULF2, SULT1A3, SYK, SYN1, SYNE1, SYT11, TAC1, TAF3, TAF4, TAOK1, TAOK2, TAP2, TBC1D10B, TBC1D16, TENM3, TEX12, TFAP4, TFRC, TGFB1, TGFBR1, TGFBR2, THBD, THBS1, THOC1, THOC7, THRSP, THY1, TIAM1, TIGAR, TMBIM6, TMEM100, TMEM102, TMEM50B, TNF, TNFRSF11A, TNFSF11, TNRC6A, TNS2, TOMM22, TOP6BL, TPCN2, TPM1, TRADD, TRAPPC12, TREM2, TRIM26, TRIM32, TRIM6, TRIM63, TRMT10A, TRMT112, TRMT13, TRPA1, TSC2, TSPAN12, TSPOAP1, TULP3, TYMP, TYROBP, UBB, UBQLN4, UCN, UFD1, UHMK1, UPP1, UQCRC2, URI1, USP5, VCP, VEGFA, VPS28, VPS37A, VTN, WASHC3, WFDC10A, WFDC3, WIPI1, WNK1, WNT10B, WNT4, WT1, XCL2, XIAP, XRCC3, XRN1, YBX1, YTHDF2, ZBTB7B, ZC3H12A, ZNF346, ZNF425, ZNF622
Column: bt-30-1-98-supple2.xlsx-GO_BP-Unnamed_159

Genes (790): AAMP, ABCA12, ABCB7, ABCD1, ABRAXAS2, ACACB, ACOT11, ACOT13, ACP5, ADAM17, ADGRB3, ADGRD1, ADIPOQ, ADNP, ADSS2, ADTRP, AGAP2, AGL, AGT, AIF1, AIMP1, AKR1C3, AKT1, ALOX12, AMPD1, ANAPC2, ANK3, ANKRD1, AP3M1, APOB, APOBEC3B, APOC2, APOE, APPL1, AQP1, ARAP1, ARC, ARF6, ARL2, ASAP3, ASF1B, ASS1, ATAT1, ATG2B, ATG9B, ATM, ATP10B, ATP13A2, ATP1A3, ATP2B4, ATP5MF, ATP6V0A2, ATRX, AURKA, B4GALNT2, B4GALT4, BACH1, BAG3, BAG4, BAZ2A, BCR, BGLAP, BRAF, BRCA1, BRD4, BRIX1, BTK, C10orf90, CADM1, CAMK1D, CAMK2B, CAMK2D, CAMLG, CAPRIN1, CAPZB, CARD16, CARD18, CARS1, CASP5, CASP8, CASQ1, CBFB, CBX8, CCDC39, CCDC8, CCL15, CCL2, CCL21, CCL23, CCL3, CCL5, CCN2, CCNB1IP1, CCP110, CCR1, CCT6A, CD109, CD1E, CD44, CD48, CD55, CD79A, CD83, CD84, CDK19, CDKN2AIP, CELF1, CEND1, CER1, CES2, CFLAR, CHFR, CHM, CHML, CHMP1A, CHMP5, CHODL, CHRNA3, CHST13, CIMAP3, CISH, CLCN5, CLEC5A, CLIC3, CLU, CMKLR1, CNP, CNR1, CNTN1, COL16A1, COL3A1, COL4A2, COPB1, COPG1, CORO1C, CPB2, CPSF1, CPSF3, CRIPTO, CRLF1, CSTB, CTBP1, CTSH, CTSK, CTSW, CUX1, CX3CL1, CX3CR1, CXCL12, CXCR4, CYP39A1, CYP3A4, DAG1, DAXX, DAZ3, DDX5, DDX56, DDX60, DEFA3, DEFA6, DEFB114, DGKG, DHCR7, DHRS3, DIAPH2, DIO3, DIXDC1, DMAP1, DNAAF11, DNTT, DOCK9, DOT1L, DPYSL3, DRAXIN, DRD2, DSP, DUSP3, DUSP4, DXO, DYNC2LI1, DYNLL1, DYNLL2, DYSF, ECHDC2, ECM1, EDN1, EDNRB, EEF1A1, EEF1D, EFNA4, EFNA5, EGF, EHD2, EIF2B4, EIF4E1B, EIF4EBP1, ELOVL1, ELOVL5, ELOVL6, ENHO, ENPP4, EPC2, EPHA2, EPHB1, EPHB3, ERCC2, EREG, ERRFI1, EVI5, EXD2, EXOC1, EXOSC4, F2, FANCC, FASTKD2, FASTKD3, FBLN1, FBXO43, FBXO5, FCER1G, FER, FGD2, FGF10, FGF20, FGF8, FGFR1, FHL2, FLT1, FLT3, FNIP1, FNTB, FOXJ1, FOXP1, FOXP3, FRAS1, FRMPD4, FYN, FZD3, FZD7, G6PC2, GAB2, GADD45A, GAL, GATA3, GATA4, GATA5, GATA6, GATM, GBA1, GBA2, GCLC, GDF7, GDPD5, GFAP, GFPT1, GFRA1, GIPR, GJD4, GK2, GLUL, GNA11, GNB1, GNL3, GNRH1, GOPC, GOT1, GP5, GPER1, GPR20, GPS2, GPX3, GRAMD4, GRB10, GRIA3, GRIN2A, GRK2, GRSF1, GSK3A, GSK3B, GSTM4, GTF2F1, GTPBP4, GUCA1B, H3C14, H3C2, H3C7, H4C14, H4C8, HADH, HAO2, HAUS8, HBB, HBEGF, HCAR2, HCLS1, HDAC1, HEBP1, HEBP2, HIF1AN, HIPK1, HLA-C, HMGA2, HMGB1, HMOX1, HNF4A, HOXA3, HOXB7, HOXB8, HOXC13, HRAS, HS3ST5, HSPA1B, HSPB7, HSPD1, HSPE1, HTN1, HTR1D, HTR3A, HTRA2, ID2, IFITM5, IFNA14, IFNB1, IFNG, IFT122, IFT25, IFT80, IGF2R, IKBKG, IL10, IL12A, IL12B, IL15, IL1B, IL23R, IL36RN, IL6, INHA, INHBA, INPPL1, INSIG2, IPCEF1, IRS2, ITCH, ITGB3, JAG1, JAK1, JAK2, KCNJ8, KCNK4, KCNMB1, KCTD2, KCTD4, KCTD6, KDF1, KDR, KEL, KIF20B, KIF3B, KIRREL3, KLF9, KLHL1, KMO, KMT2A, KRAS, KRT14, KYAT1, LAMA2, LARGE1, LCE3E, LCK, LDLR, LDLRAP1, LEMD3, LGMN, LGR4, LHCGR, LIG4, LIPJ, LMAN1, LMNA, LMO7, LOXL1, LRP5, LYN, MAD2L1BP, MAOA, MAP1B, MAP2K3, MAP3K6, MAP4K4, MAPK1, MAPK14, MAPK8, MARK2, MCU, MDFIC, MED10, MEGF10, MEIOB, MET, METRN, METTL21C, MGAT2, MIF, MINAR1, MINK1, MLLT3, MLXIPL, MMP9, MOG, MRAP, MRPL52, MRPS5, MSRA, MSTO1, MT1HL1, MTLN, MTM1, MTOR, MTPN, MVK, MYLK2, MYO1C, MYO1E, MYO5A, MYOM2, NAPG, NCK1, NCK2, NCKAP1L, NDUFA2, NDUFAF2, NECTIN3, NEGR1, NEK7, NFATC4, NHERF1, NIN, NKAPL, NKX2-1, NKX3-1, NLGN3, NLRP1, NLRP7, NMNAT1, NOC3L, NOD2, NOG, NOP53, NOS2, NOTCH1, NOTCH3, NPHP1, NPPA, NPRL3, NPTX2, NR4A2, NR4A3, NR6A1, NRBP2, NRP1, NSUN3, NTF3, NTRK2, NUDT19, NUFIP1, NUP214, NUP62, NUP85, NUSAP1, OAZ3, OBSL1, OCSTAMP, OGT, OMA1, OPA1, OR11A1, OR14L1, OR1J4, OR2L2, OR6B3, OR9A4, OSCAR, OTOR, OTULIN, P2RX4, PACRG, PACSIN3, PAF1, PAFAH1B1, PALLD, PAQR8, PAX2, PAXIP1, PCCA, PCDHGA1, PCK1, PCLO, PCNA, PCSK1N, PCSK2, PDE12, PDE4B, PDGFB, PELO, PER2, PHACTR4, PHAX, PHLPP2, PIGQ, PIGZ, PIK3AP1, PIM2, PIN1, PKD2, PKP1, PLA2G1B, PLAA, PLAAT2, PLCB1, PLCE1, PLCH1, PLEKHA1, PMAIP1, PMEPA1, PML, PMM2, POU4F1, PPARG, PPM1E, PPP1R3C, PPP3CA, PPP3CB, PRDM11, PRELID1, PRIM2, PRKAA2, PRKACA, PRKAG2, PRKAR2B, PRKCA, PRKCD, PRKCE, PRKCZ, PRKRA, PRMT2, PRMT7, PRORP, PRXL2C, PSMA1, PSMB4, PSMB8, PSMC2, PSMC3, PSMC5, PSMD13, PSMD8, PSMD9, PSRC1, PTEN, PTGS2, PTK2, PTN, PTPN14, PTPN6, PTPRC, PURB, PUS7, RAB11FIP1, RAB13, RAB8A, RAC3, RAD1, RAD21L1, RAF1, RANBP2, RASA3, RASGRP4, RB1CC1, RBM15, RBPJ, RCC2, RDH10, RDH11, RGS7, RHOB, RHOQ, RICTOR, RIMS1, RIMS4, RINL, RMI1, RNF186, RNF6, ROCK1, ROM1, RPAIN, RPL29, RPS14, RPS3, RPS6KA1, RTF1, RUNX1, RXRA, S100A1, S100A10, S1PR1, SAR1B, SAV1, SAXO1, SCN4B, SCPEP1, SDC4, SDCBP, SELENOK, SELENOP, SEMA4A, SERINC1, SERP1, SERPINB6, SERPINE2, SESN1, SET, SF3A1, SFPQ, SFRP2, SFRP4, SFRP5, SH3D19, SH3RF1, SHANK3, SIPA1L1, SIRT2, SKIL, SKP2, SLC12A5, SLC18A1, SLC24A4, SLC30A10, SLC32A1, SLC34A1, SLC36A2, SLC38A8, SLC38A9, SLC39A1, SLC39A12, SLC39A2, SLC39A6, SLC3A2, SLC51B, SLC5A7, SLC9A1, SLITRK5, SMARCD1, SMPD1, SMURF1, SMYD1, SNAP29, SNCA, SNPH, SNU13, SOD1, SORL1, SOS1, SOX9, SPDL1, SPIRE2, SPOCD1, SPTAN1, SRD5A1, SRD5A2, SREBF1, SRF, SRRM4, SRSF5, STAC3, STAT3, STAT5A, STC1, STEAP2, STK38, STMN1, STON2, STRAP, STRC, STX10, SUCLA2, SULT1C2, SUMO2, SV2A, SYDE1, SYNPO2L, SYP, SYT1, SZT2, TADA2B, TAF3, TAF4B, TAPBP, TARDBP, TBX21, TCF7L2, TDRP, TERT, TEX11, TEX19, TFAP2A, TFRC, TGFB1, TGFBR2, TGFBR3, TGM2, THBS1, TIAM1, TICAM1, TIMM22, TKFC, TLR3, TM4SF4, TM7SF2, TMED9, TMEM102, TNC, TNF, TNFAIP3, TNFRSF1B, TNFSF11, TNFSF13, TNFSF14, TNIK, TNIP2, TOMM22, TP53, TP63, TPR, TRADD, TRAF6, TRAM1L1, TRIM21, TRIM27, TRIM40, TRIM46, TRIM71, TSG101, TSNARE1, TTL, UBC, UBE2C, UBE2O, UBXN2B, ULK1, UNC13A, UNC13D, UNC5B, UNG, UQCR10, UQCRFS1, USP17L2, USP47, UTS2B, VAPB, VCP, VEGFA, VEGFB, VEGFC, VTN, VWA1, WASHC5, WBP2, WDTC1, WFDC6, WFIKKN1, WFS1, WIPF3, WIPI1, XAB2, XCL1, XCL2, XPNPEP3, YBX3, YES1, YTHDF2, YWHAE, ZEB2, ZFP90, ZMYND8, ZNF207, ZNF746, ZP3
Column: bt-30-1-98-supple2.xlsx-GO_BP-Unnamed_160

Genes (785): A4GALT, AAAS, ABAT, ABCA1, ABL1, ABL2, ABLIM3, ACO1, ACOXL, ACVR2B, ADAM17, ADAM9, ADAMTS12, ADAMTS9, ADAR, ADCYAP1, ADCYAP1R1, ADGRB3, ADGRG6, ADH1B, ADORA1, ADORA3, AFDN, AGTR2, AIF1, AK4, AKR1B1, AKT1, AKT2, ALMS1, ALOX5, AMBN, AMBRA1, AMPD1, ANAPC16, ANAPC4, ANAPC5, ANKRD17, ANKRD54, ANKZF1, ANO9, ANXA4, ANXA6, AP2A1, AP3B1, APBA1, APCS, APLP2, APOA1, APOB, APOC3, ARF6, ARG1, ARHGAP6, ARRB1, ARSB, ASB18, ASS1, ATM, ATP1A4, ATP2A2, ATP5IF1, ATP5PB, ATP6V0B, ATP6V1C2, ATP6V1G1, ATP6V1G3, ATRX, AURKB, B4GALT3, BAD, BANK1, BARD1, BAZ2A, BCL9L, BCR, BEND3, BLK, BMP4, BRIP1, BTG2, BTN1A1, C1RL, C5AR2, CAD, CADPS2, CALM1, CAPN1, CARD11, CARD8, CASQ2, CAV1, CAV3, CAVIN1, CCDC88A, CCL16, CCL2, CCL21, CCL22, CCL25, CCL3, CCL8, CCN2, CCN3, CCR7, CCSAP, CD27, CD2AP, CD40, CDA, CDC25B, CDC37L1, CDC42EP4, CDC45, CDK5R1, CDT1, CEACAM1, CEMIP2, CENPN, CEP162, CFLAR, CGN, CHD3, CHML, CHRNA7, CKAP2, CLCC1, CLCN6, CLIP1, CLU, CNOT7, CNTF, CNTN4, COA8, COL11A1, COL17A1, COL4A1, COLEC11, CORO1C, CPA2, CPNE9, CPTP, CR1, CRX, CRY1, CRY2, CSNK2B, CST11, CTBP1, CTCFL, CTNNB1, CTPS2, CTSK, CTSL, CTSZ, CTTN, CX3CL1, CXCL12, CYBA, CYP26A1, CYP27B1, CYP3A5, DAB2, DAXX, DAZ2, DCLRE1C, DCSTAMP, DDX39B, DDX3X, DDX4, DDX60, DEFB1, DEFB114, DEGS2, DGKB, DGKH, DGKQ, DHX9, DIDO1, DISC1, DLD, DLG4, DLX3, DNAAF11, DNAH10, DNAJB2, DNM3, DOCK2, DOK5, DOK6, DOT1L, DPF2, DPY30, DRD3, DSCAM, DSCAML1, DSPP, DTX1, DUSP15, DUSP16, DUSP4, DUSP5, DVL1, DYNC1LI1, EBF2, EDA, EDN1, EDN2, EEF1G, EEF2, EFCAB7, EGR1, EHBP1, EHHADH, EIF2B3, EIF3CL, EIF4G1, ELANE, EMD, EMX1, EPHA2, EPHB2, EPHX2, ERBB4, ERO1A, ERO1B, ESAM, ESPL1, EXPH5, F13B, F2R, FANCD2, FBXL5, FBXO45, FBXO6, FBXW8, FCER1G, FCER2, FES, FGB, FGF10, FGF18, FGFR1, FGFR3, FHOD3, FIG4, FN1, FOXF1, FOXO1, FOXP1, FPR2, FRZB, FSCN1, GALR1, GAS6, GATA3, GBA1, GBX1, GDF7, GDI1, GFI1, GFRA2, GH1, GIMAP7, GJA5, GLRB, GLUL, GMPS, GNA12, GNAI2, GOT1, GP9, GPC3, GPC4, GPER1, GPSM1, GPX1, GREM2, GRIA1, GRIA4, GRIN2A, GRIN2B, GSG1L, GSK3B, GSTM5, GTF2F2, GUCY2F, GYG1, GZMA, H2BC11, H4C1, H4C2, HAND1, HAP1, HAS2, HAVCR2, HDAC2, HEG1, HERPUD1, HEYL, HFE, HGSNAT, HLA-DQB1, HMGB2, HMGB4, HMOX2, HORMAD1, HOXA4, HOXB8, HOXD3, HSPA1L, HSPA8, HTN3, HTR2A, HUS1B, IBSP, IFI16, IFNA16, IFNL1, IFT122, IFT25, IGFBP5, IHH, IL10, IL12B, IL12RB1, IL17RA, IL18, IL23R, IL6R, INHBA, INPP5D, INPP5J, IQGAP3, IRGM, IST1, ITGB5, ITGB7, JAK2, JUN, KANSL1L, KAT2A, KAT2B, KCNA5, KCNK9, KCNMB4, KDM1A, KHK, KIF1B, KIF3B, KIF5B, KLF5, KLF6, KLHDC10, KLHL22, KMT2C, KREMEN1, KRT1, KRT15, KRT26, KSR2, LAMA5, LAT, LATS2, LCE1A, LCN2, LCP2, LDLRAP1, LDOC1, LEMD2, LEP, LGR4, LGR5, LIMA1, LIMS2, LNPK, LOX, LPAR4, LRP1, LRP8, LRRC52, LRRTM1, LTA, LZTS3, MAB21L1, MAOB, MAP1LC3B, MAP2, MAP2K5, MAP3K13, MAP3K9, MAP6, MAPK1, MAPK14, MAPK15, MAPK3, MAPK9, MBTPS2, MCIDAS, MCMDC2, MDC1, MDFIC, MED1, MED12, MGAT3, MICU2, MINAR1, MINK1, MKNK2, MLLT6, MMP9, MRM2, MRPL19, MRPL41, MSC, MT-ND6, MT3, MTAP, MTF2, MTMR6, MTOR, MUS81, MYLK3, MYO15A, MYO16, MYOCD, NAA25, NADK, NAIF1, NAPB, NBAS, NBL1, NCBP2, NCK1, NCKAP1L, NCOA6, NCR1, NDE1, NDEL1, NDRG4, NDUFAF6, NEIL2, NEK2, NEK4, NETO1, NF1, NFATC2, NFE2L1, NGEF, NKD2, NKX2-1, NKX6-1, NLRP12, NLRX1, NOP10, NOP2, NPLOC4, NPM1, NPY5R, NR0B2, NR1H2, NR1H4, NRARP, NSD2, NT5C, NTN1, NTNG2, NTRK3, ODAPH, OPA1, OPHN1, OR10H3, OR2B11, OR2K2, OR2M4, OR52A1, OSBPL3, OSBPL8, OTOF, OTUD4, P2RX2, P2RX7, P2RY1, P2RY12, PADI2, PAFAH1B1, PAK1, PAQR3, PAX4, PCCB, PCDHB15, PCK1, PCK2, PCNA, PCNT, PDCD4, PDE2A, PDE4D, PDGFRB, PDX1, PECAM1, PECR, PEPD, PER3, PERP, PHB2, PHC2, PHLDA3, PI4K2B, PIAS1, PIK3R1, PKMYT1, PKP2, PLA2G2C, PLA2G6, PLAGL1, PLCG2, PLEKHA2, PLEKHG2, PLEKHG5, PLOD3, PLPP7, PLXNB2, PODXL, POLR1E, POLR2D, POLR3K, POMC, POU3F2, POU4F1, POU4F2, PPARD, PPARG, PPCDC, PPP1R3D, PPP2R1A, PPP3CB, PPT1, PRAG1, PRDM16, PRKAB2, PRKAG1, PRKAG2, PRKCA, PRKCD, PRKCI, PRKCZ, PRKG2, PSMA2, PSMB9, PSMC3, PSMC4, PSMC6, PSMD10, PSMD4, PSMD9, PSME1, PSME4, PTEN, PTGDR, PTGER4, PTGIS, PTH, PTPN1, PTPN11, PTPRC, PTPRD, PTPRJ, PTPRN, PTX3, PUS3, RAB21, RAB39A, RAB41, RAB7A, RAD9A, RAET1G, RANBP1, RANGRF, RAPGEF1, RARA, RASA1, RASAL3, RBM38, RBP4, RCOR1, RFFL, RGCC, RHOA, RHOG, RHOH, RIMBP3, RIMS3, RIPK1, RIPK2, RNF114, RNF220, ROCK2, ROR2, RORB, RP2, RPL35, RPS15, RPS6KA3, RPTOR, RTN4, RTP4, RUNX3, RXRA, RXRB, RYK, S100A10, SASH1, SBNO2, SCARF1, SCFD1, SCGB1A1, SCN5A, SCRIB, SCX, SEMA3F, SEMA6D, SERPINE2, SETD1A, SF3B3, SFR1, SGSH, SH3GL2, SHH, SIRT1, SIX1, SLC11A2, SLC18A2, SLC25A23, SLC25A29, SLC35D3, SLC39A12, SLC51B, SLC5A1, SLC6A3, SLIT2, SMAD3, SMAD7, SMO, SNAI2, SNX1, SNX3, SNX5, SOCS1, SOCS5, SOCS6, SOHLH1, SORL1, SOS1, SOX10, SOX17, SOX2, SOX4, SOX7, SOX8, SOX9, SPAST, SPG11, SPHK1, SPRED1, SPTB, SPTBN5, SQSTM1, SRC, SRCIN1, SRD5A1, SRD5A2, SRD5A3, SRSF1, SRSF6, SRY, STAB1, STAR, STAT5A, STC1, STK17A, STK39, STMN1, STX7, SULF1, SULT1B1, SULT2B1, SYT1, SYT7, TAC1, TAC4, TAF1, TAF5, TAF9, TAFA4, TBC1D10A, TBC1D32, TBX21, TBXA2R, TBXT, TCF7L2, TCHP, TDRD1, TESC, TEX15, TFAP2B, TFB2M, TGFB1, TGFB2, TGFBR2, THBS1, THBS4, THY1, TIGD5, TIPIN, TLR2, TLR3, TLR4, TLR9, TMEM106B, TMEM37, TMIGD2, TNF, TNFRSF10B, TNFRSF11A, TNFSF4, TNN, TNR, TOMM5, TOP1, TP53BP1, TP63, TPK1, TRAF6, TRH, TRIM40, TRIM5, TRIP11, TRPV1, TRPV4, TSKU, TWIST1, TXNDC8, UBA52, UBASH3B, UBQLN2, UGT3A2, UNC13D, UQCRH, USP17L2, VAPA, VEGFC, VIP, VPS13D, VPS9D1, VRK3, VRTN, VSTM2L, VSTM5, VTA1, WASF1, WASHC2C, WASL, WDFY2, WDR35, WDR48, WDTC1, WNT2, WRN, WTAP, XBP1, XPR1, XRN2, YTHDF3, YWHAG, ZBTB7A, ZBTB7B, ZCCHC3, ZFPM2, ZNF366, ZNF597, ZNF639, ZNF683, ZNRF4, ZSWIM8
Column: bt-30-1-98-supple2.xlsx-GO_BP-Unnamed_161

Genes (789): AAAS, AACS, ABCA2, ABL1, ABR, ACAA1, ACAN, ACE, ACOX1, ACTG1, ACVRL1, ADAM17, ADCY8, ADCYAP1, ADIPOR1, ADNP, ADRA1A, ADRA2A, ADRA2C, AFMID, AFP, AGAP2, AGFG1, AGO3, AGO4, AGPAT5, AGT, AKAP6, AKR1D1, AKTIP, ALDOA, ALMS1, ALX1, AMER1, AMIGO1, AMPD2, AMTN, ANGPT1, ANKRD1, ANO6, ANXA1, AP3D1, APBA2, APEX1, APOA2, APOBEC1, APPL1, AR, ARHGAP1, ARHGEF15, ARHGEF19, ARID4A, ARL5A, ARL6IP1, ARRB1, ASH1L, ASMT, ASPDH, ASXL1, ATF7IP, ATG14, ATG3, ATP1A2, ATP1B1, ATP2C2, ATP5IF1, ATP5MC1, ATP6V1G2, ATRIP, AUTS2, AVP, AXL, B4GALT2, BACE1, BAD, BAIAP3, BAX, BBS5, BCAM, BICD1, BMP4, BMP5, BMP7, BRCA2, BRSK1, BTBD17, BTLA, C1QTNF2, C3, C5AR1, CAB39, CACNA1B, CALCOCO1, CALR, CAMK1, CANT1, CASK, CASP8, CASQ1, CAV1, CAV2, CAV3, CBFB, CBLC, CCAR2, CCDC71, CCDC88B, CCL17, CCL23, CCL25, CCL3, CCL5, CCN1, CCNA2, CCR2, CCR7, CD28, CD40, CD40LG, CD46, CD74, CDC14C, CDY2A, CELF3, CEMIP, CENPX, CEP295, CER1, CFD, CFHR5, CFLAR, CHD7, CHEK1, CHMP4A, CLASP2, CLCA1, CLCN7, CLIC4, CLTC, CNR1, CNTFR, CNTN1, COA3, COL11A2, COL19A1, COL20A1, COL28A1, COL2A1, COL4A3, COL5A2, COMMD9, CPB2, CPEB3, CPN1, CPNE9, CRCP, CREB1, CSF1, CSF1R, CSRP3, CTNNB1, CTSL, CTTN, CUL1, CUL7, CX3CL1, CXCL12, CXCL17, CXCL6, CYBB, CYP27A1, CYP2S1, CYP4A11, CYP51A1, DAB2, DAB2IP, DACH1, DAXX, DBH, DDI2, DDX39B, DEFB104A, DENND5A, DENND6A, DEUP1, DGKQ, DHDDS, DLGAP5, DLX5, DMGDH, DNAJC5, DNER, DPEP1, DPM3, DRD1, DRD4, DST, DUSP1, DUSP5, DUSP6, DVL1, DZIP1L, E2F1, ECHDC1, EDN3, EEF2, EFCAB7, EFNA1, EFNA5, EGR3, EIF2B2, EIF2B3, EIF2S3B, ELOVL4, ELOVL6, EN1, EOMES, EPB41L5, EPHB2, EPHB3, EPO, EPOR, ERCC1, ERN1, ERRFI1, ESR1, EYA4, F2RL3, FABP1, FAM3A, FANCE, FBXL7, FBXO5, FBXO7, FCGR1A, FCGR2B, FEV, FGF13, FGF17, FGF2, FGFBP3, FGFR2, FGFR3, FHL2, FIGNL1, FKBP15, FKTN, FLT3, FNBP1L, FNDC3A, FOXO1, FOXO3, FRK, FRZB, FURIN, FXYD1, GABRQ, GAPVD1, GATA2, GATA6, GATB, GBA1, GCG, GCH1, GCLC, GDI1, GFI1, GFRA3, GFRAL, GHR, GHRL, GHSR, GLA, GLI1, GLRA1, GLS, GNA15, GNAI2, GOLGA7B, GOT2, GPAM, GPI, GPR26, GPX1, GRIK2, GRIN2C, GRPEL2, GSTP1, GUCY2D, H1-0, H1-10, H1-8, H2BC1, H2BC9, H4C4, H4C5, HABP4, HACL1, HAND2, HAP1, HAVCR2, HCRT, HELLS, HENMT1, HEY2, HEYL, HFE, HGF, HHEX, HIP1, HLA-E, HMGB1, HMOX1, HOMER2, HOXA5, HOXC4, HOXD4, HPRT1, HSD17B13, HSPA1A, HTR1B, HTR2B, HTR3E, HTRA3, ICAM1, IDO1, IFNA17, IFNE, IFNG, IGF2R, IL12RB1, IL13, IL15, IL18R1, IL2, IL6ST, ILDR2, IMMP1L, INAVA, INHBB, INO80, IQSEC2, ITGA4, JAG1, JAK2, JAK3, JUN, JUP, KANK3, KCNK3, KCNU1, KDM1A, KIF20B, KIF4A, KIT, KLF10, KLF4, KLK3, KLRK1, KNTC1, KRAS, KRT20, KRTAP10-4, KRTAP12-2, KYNU, LAX1, LCE1B, LCMT1, LDHA, LDLR, LEPR, LFNG, LGR4, LIF, LIMK1, LIPT1, LMAN1, LOX, LOXL1, LPIN1, LRIG1, LRP2, LRRK1, LRRTM3, LSM7, LTF, LY9, LYZL2, MAD2L1, MAGEA2, MAGI2, MAML2, MAP1B, MAP2K4, MAP2K6, MAP3K10, MAP3K7, MAP3K8, MAPK1, MAPK13, MAPK15, MAPKBP1, MAPT, MAVS, MBD2, MBTPS2, MCF2, MED25, METTL3, MFHAS1, MFN2, MGARP, MGAT5, MIB1, MICU2, MIXL1, MLH3, MLKL, MMP14, MPHOSPH8, MRNIP, MRPL40, MRPL46, MRPL48, MRS2, MSTN, MSX1, MTCL2, MTFMT, MTHFD1, MTHFR, MTMR7, MTR, MUL1, MYC, MYLK2, MYLK3, MYOCD, MYOM3, MYPN, NAA15, NAA35, NABP2, NAF1, NCS1, NDFIP1, NECTIN2, NEDD4, NEXN, NFATC2, NFIA, NFKB1, NLE1, NLRP10, NMT1, NNAT, NOBOX, NOP53, NOS2, NOX1, NOX4, NPPC, NQO2, NR0B1, NR1I2, NR5A2, NRGN, NRXN1, NTRK2, NUAK2, NUCKS1, NUDT2, NUP58, NUP62, NVL, NXN, OBSL1, OGG1, OGT, OMG, OPN1MW2, OPN3, OPRM1, OR10G3, OR2L2, OR7A17, OSBP2, OSM, OSR1, P2RX3, P3H1, PABPN1, PAFAH1B1, PAK1, PAK2, PALLD, PANX1, PAQR3, PARP10, PAX6, PBLD, PCDHB14, PCSK1N, PCSK5, PDE4D, PDE5A, PDGFB, PDGFC, PDGFRA, PDK1, PDS5B, PEA15, PELO, PEX14, PEX3, PGGHG, PI4K2B, PIAS1, PICALM, PIK3R2, PIK3R6, PIKFYVE, PIM1, PINK1, PINX1, PKN1, PLAAT4, PLCH1, PLG, PLN, PLRG1, PLXNB2, PNP, POFUT4, POLR3B, POMT2, POU1F1, POU4F2, PPIA, PPP1R7, PPP2CB, PPP4C, PRDM1, PRDX1, PRKACA, PRKAG2, PRKCB, PRKCE, PRKCQ, PRKN, PRMT1, PRNP, PRR11, PSD4, PSEN1, PSMA3, PSMB10, PSMC4, PSMC5, PSMD1, PSMD10, PSMD11, PSMD5, PSME1, PSME2, PSME4, PTCH1, PTGER1, PTGER2, PTGIS, PTHLH, PTK2B, PTPRC, PTPRD, PTPRM, PTPRN2, PTPRO, R3HDML, RAB11A, RAB12, RAB7A, RAB9A, RABL3, RAD17, RARA, RASA2, RBM15B, RBPJ, RC3H1, RDH11, RDH5, REC8, REM1, RGN, RHOA, RHOB, RHOC, RHOJ, RHOU, RICTOR, RIGI, RIMS2, RIOK2, RIPK2, RMI2, RNF183, RNF19B, RNF20, RP1, RPL35, RPS15A, RPS6KA6, RRN3, RSPH4A, RSPH9, RSPO1, RUNX1, RUNX2, RXRG, RYR2, S100A8, S1PR1, SAMD4B, SAMD9, SCARB1, SCD, SCN7A, SDC4, SEC14L1, SEC22B, SEC63, SELENOK, SEMA3D, SEMA3F, SEMA3G, SERINC4, SERPINB8, SERPINF1, SESN2, SETX, SF3B1, SFTPD, SGO2, SH3D19, SHH, SHISA8, SHOX2, SIPA1L3, SLC18A2, SLC18A3, SLC22A16, SLC22A6, SLC25A1, SLC35D1, SLC40A1, SLC51B, SLC5A2, SLC6A4, SLC9A1, SLIT2, SLITRK2, SLX4, SMAD3, SMAD4, SMARCAD1, SMCR8, SMPD3, SNAI1, SNRNP70, SNX9, SORL1, SOS2, SOX11, SOX18, SOX6, SOX9, SP3, SPTA1, SPTBN1, SRC, SRD5A2, SRPX2, SRSF2, SRSF5, SRSF7, ST8SIA2, STAC2, STAT3, STX19, SUOX, SYT11, SYT4, TADA1, TAF6, TAF9, TAFA5, TBX1, TBX2, TBXA2R, TCHP, TEC, TENT4B, TESC, TESK1, TEX14, TFAP4, TGFB1, TGFB2, TGFBR1, TGS1, THOC1, THRSP, THUMPD1, TIAM1, TIGAR, TIMP3, TJP1, TJP2, TLR3, TLR4, TMEM229B, TMSB4X, TNF, TNFRSF10A, TNFRSF1A, TNFRSF21, TNFSF11, TNIK, TNIP3, TNKS, TOP2A, TOPBP1, TOR2A, TRAPPC12, TRAPPC3, TRIB2, TRIM27, TRIM46, TRIM6, TRPM4, TRPM6, TRPT1, TRPV2, TRPV4, TSPY2, TTC21A, TWNK, TYRO3, U2AF2, UBA52, UBQLN1, UBQLN2, UCN, UNC13D, UQCC3, USF1, USP13, USP44, VANGL1, VEGFA, VEGFD, VIM, VIPR2, VPS28, VPS41, VSIR, WARS2, WDR5B, WFDC10A, WNK1, WNT16, WNT5A, WWC1, XBP1, XDH, XRCC5, YOD1, YTHDF3, ZBTB17, ZBTB24, ZBTB7C, ZEB1, ZFPM2, ZMYND8, ZNF366, ZNF580, ZNF738, ZNF784, ZP4
Column: bt-30-1-98-supple2.xlsx-GO_BP-Unnamed_162

Paper: PMC8724844 (part 65 of 138)
